Paper: PMC12808640
Gene lists read by software from the paper's tables and supplementary files (Rummagene). Names were converted to human gene symbols, whatever the organism studied; row order is not kept.

Column: 41598_2025_Article_31839.nxml-Table_1-Gene
Genes (8): RYR2, PRKCD, ITGB2, MPEG1, LCP1, FPR2, ARPC1B, RAC2
